Paper: PMC11368688 (part 14 of 34)
Source: Rummagene, which extracts columns of genes from supplementary tables. Genes are given as human symbols even where the study used another organism, and not in the table's order.

Column: mmc3.xlsx-RPE_biological_process-Unnamed_1022
Genes (30): CAMK2B DCTN1 DDX41 FXR1 GOLGA2 GOT1 HNRNPA2B1 HNRNPM ILF3 KPNB1 LIN7A MTREX NUP98 PGK1 PRDX1 PSME1 PTK7 RAB2A RBM15 RCN1 RRBP1 SERPINB9 SMCHD1 SMPDL3B SMU1 SNRPD3 SRSF7 TIAL1 TP53BP1 TRAPPC1

Column: mmc3.xlsx-RPE_biological_process-Unnamed_1023
Genes (29): AP1B1 BAG2 BAIAP2 CAMSAP3 CTR9 CUL1 DNM1L ELMO2 FLNA FN1 GLO1 HARS2 HECW1 HSPA4 IGF2BP2 IL33 KRT18 LSAMP MAP2K2 MAPK1 NFS1 PAFAH1B1 PPP1CA RFC2 SLC3A2 SRP19 TBL1XR1 UFL1 WDR33

Column: mmc3.xlsx-RPE_biological_process-Unnamed_1024
Genes (29): CKAP4 COX7A2 CTBP1 DEK EIF4A2 FBN1 FUBP1 GPX1 HDAC1 KRT19 LNPEP MAPK3 MYBBP1A NCBP3 NDUFV2 OGDHL PALLD PHGDH PIP4K2C PPP2R5D PSME1 RAD23B SLC25A1 SLC2A3 SLC4A2 TMED10 TWF1 USP9X YWHAZ

Column: mmc3.xlsx-RPE_biological_process-Unnamed_1025
Genes (29): ABCA7 ADNP APRT BGN BIN1 CD47 CNDP2 DKC1 DLG3 ERBIN EXOSC8 GBP1 HNRNPC KDM3B MAT2A NSFL1C NUP155 PDXP PLAA PSMA7 PYGM RFC5 RHBDD1 SRC SYNE2 VMA12 WARS1 YWHAQ ZMYND8

Column: mmc3.xlsx-RPE_biological_process-Unnamed_1026
Genes (30): ADSS2 AKAP8L AP2A2 ATP6AP2 BAG2 CNN2 CRB2 DBN1 DDX18 DDX39B FLNB GFRA2 GMFB GNAS HMGCL MAP2K4 NDUFB4 NUMB PARK7 PDS5A PLXND1 RBP1 RFC1 RHBDD1 RTCB SLK SMCHD1 SRSF7 SYT17 XRCC5

Column: mmc3.xlsx-RPE_biological_process-Unnamed_1027
Genes (30): AP2M1 ATP6AP1 CAPZA1 COL18A1 CYC1 DYNLL1 EPHB2 FUBP1 GBE1 GUK1 HSD17B4 INSR ITGA7 MYH11 MYH9 NUP160 PAWR PEF1 PLOD1 POR PPM1A PTK2B PTPMT1 SF3B6 SMARCA1 TP53BP1 TPM1 TYR UBR5 XRCC5

Column: mmc3.xlsx-RPE_biological_process-Unnamed_1028
Genes (30): BAX BRD4 CPNE1 CYRIB DCLK2 DLG3 ERLIN1 FBN2 GPS1 GTF2I HNRNPAB IGF2BP2 MOGS NFIX NOG OXCT1 PARP1 PHF5A PLPP3 PPP1CA PSMA7 RBM15 RING1 SERPINA3 SETD3 SLC23A2 SYP TMEM106B TNFRSF14 ZMYND8

Column: mmc3.xlsx-RPE_biological_process-Unnamed_1029
Genes (30): ASPH CAPN2 CD9 CDC5L CEND1 CLIC4 DCPS DDX18 FLNA HDAC2 HSD17B2 HSPG2 IGFBP5 ILK MBP NME1-NME2 PALLD PAWR PDCD6IP PDLIM7 PGAM1 PTPRM RFC4 SRRM1 SRSF10 SUPT16H TCP1 TGFB2 TWF2 WTAP

Column: mmc3.xlsx-RPE_biological_process-Unnamed_1030
Genes (30): ABR CRIP2 DDX17 EIF4A2 FKBP3 FOXK1 GBP1 GGCX GLS GOLGA4 HMGCL HNRNPA3 HSP90AB1 IPO7 ITGB4 KHSRP LRPAP1 MBD3 NENF NOG NUP35 PADI2 PICALM PSME1 SHANK2 SMARCA1 SPCS2 SPTBN2 TYR WDR5

Column: mmc3.xlsx-RPE_biological_process-Unnamed_1031
Genes (29): AGPAT2 AP1G1 BAG2 BRD4 CACNA2D1 CCT3 CFL1 DDAH2 DDT DSP ELN EPHB2 FKBP7 FOXK1 KDM3B KRT18 KRT7 MYH14 NUCKS1 PAFAH1B1 PDK1 PLPP3 PYGL RAP2B SNRNP40 SORCS2 TMEM43 UQCRC1 WDR1

Column: mmc3.xlsx-RPE_biological_process-Unnamed_1032
Genes (30): ABI2 AP2A1 CAMK2A CDC73 CRYAB DHCR24 DLD EIF5 EPS15 FOLR1 FUBP1 GTF3C3 H1-5 H6PD MACROH2A1 MPST POGLUT2 PPP1R12C PTBP1 RAC3 RBM10 RHOBTB3 RING1 RPL30 SERPINA1 SERPINA3 SMCHD1 SUPT6H TSN WDR77

Column: mmc3.xlsx-RPE_biological_process-Unnamed_1033
Genes (30): AKR7A2 APEH CDC5L CST3 CUL1 DCPS ERGIC1 EXOSC8 FBN2 GDI2 GFRA2 GOLGA2 GPC1 H1-10 HSPG2 IGF2R MTHFD1 MYOF NDUFA12 NME1-NME2 PKM PLAA PSAT1 PSMA7 PSMD5 RER1 SERPINH1 STX8 SURF4 TPR

Column: mmc3.xlsx-RPE_biological_process-Unnamed_1034
Genes (30): ANXA1 APEX1 ARID1A ATIC CDH3 CDK5RAP3 EIF2B1 EXOSC2 H1-5 HSP90AB1 MAD2L1 MOSPD2 NANS NIBAN1 NRF1 OPCML PADI2 PGAM1 PLCD1 PPM1A PPME1 PRKCB PTK2B RHBDD1 SCRIB SLC35B2 SLC37A4 SNX25 XRCC6 YWHAE

Column: mmc3.xlsx-RPE_biological_process-Unnamed_1035
Genes (30): ABCE1 AFDN ASS1 BGN BRD3 CAVIN1 COXFA4L2 CUL3 DAG1 DBNL DHX9 EPHB3 EPS15 ERBIN GNAS GPC1 GSTP1 HDAC2 MBP MFAP2 NDUFB7 PABPN1 PICALM PITPNB PSIP1 PTPRF RFLNB SRM STIM1 TTR

Column: mmc3.xlsx-RPE_biological_process-Unnamed_1036
Genes (30): ALCAM ALKBH5 ANK2 ATP8A1 CACYBP CAMK2A CAPN1 CDKN2AIP CNP COL4A1 CSTA CYP1B1 EPHB3 EXOSC2 G6PD LLGL1 NDUFS4 NID1 NMNAT1 P2RX4 PLXNB3 PPP2R5D PSME2 PTP4A3 SETD3 SMARCA1 STBD1 TECR XRCC5 YWHAB

Column: mmc3.xlsx-RPE_biological_process-Unnamed_1037
Genes (30): ALDH1A3 AP2A2 ASS1 ATP1B1 C2CD5 CST3 EHD1 GDA GFRA2 GPS1 GSS IMPDH2 JUP KIAA1217 MAP1B MTA1 NUP58 PLPP3 RBBP5 RBM12B RPL37A RRBP1 SFPQ SNAP29 TAGLN TAGLN3 TFRC TSPAN6 YWHAE YWHAG

Column: mmc3.xlsx-RPE_biological_process-Unnamed_1038
Genes (30): ACOT7 AGA CPPED1 CUL3 DHCR24 DYNLL1 FXR1 GSTP1 IRF2BPL JUP MACROH2A2 MAP4 MIF MOG NIT2 NPM1 NSFL1C OTUB1 PAWR PTP4A3 PYGB SEH1L SET SH3GLB1 SHMT2 SLC16A8 SPTBN2 TBCA TIPRL UBR5

Column: mmc3.xlsx-RPE_biological_process-Unnamed_1039
Genes (29): ACTN1 ANXA1 ATP1A3 BSG CDC5L CFL1 CKAP4 COL1A2 CSTF1 CUX1 CYRIB DAAM2 DDR2 DDX3X FOXK1 MTA1 PDK1 PDLIM5 PSMD3 PTK7 RAB33B RBBP5 SF3A1 SLC25A22 STXBP1 SYNE2 TARDBP YWHAB YWHAQ

Column: mmc3.xlsx-RPE_biological_process-Unnamed_1040
Genes (30): AGA BSG CAD CCN2 CRYAB CTSV CTSZ DHRS3 EFEMP1 FKBP1A HSP90AA1 HSP90AB1 HSPA2 MACROH2A2 MAOB MSN NIBAN2 PARK7 PGM2 PLCD1 PPIH RAD21 RBM10 RDH10 RPLP2 SERPINA3 SIRPA SNRPD3 TPM1 XRN2

Column: mmc3.xlsx-RPE_biological_process-Unnamed_1041
Genes (30): ADD1 AGPAT2 AHCY ATP2B2 CNTNAP1 COL14A1 CTNND2 EPHB3 FKBP1A GBA2 GFM1 HBA1 HDAC2 HNRNPAB IGF2BP2 KDM1A LIMS1 MAPK1 NEXN NIBAN2 NME1-NME2 PGK1 PLBD1 PRKCD PTGES3 SERPINH1 SF1 SF3B1 UFC1 ZNF207

Column: mmc3.xlsx-RPE_biological_process-Unnamed_1042
Genes (30): APRT ATOX1 CAT CBX3 CD9 CFL2 DNM1L EPS15 F11R HDAC1 HSPA2 IDH3G KDM1A MYLK NCAM2 NUP54 PAFAH1B2 PARVA PCSK6 PGK1 POR PPP3CB PRPF31 PSMD3 PTP4A3 RAMAC SLC25A1 TCOF1 TSPAN8 WDR5

Column: mmc3.xlsx-RPE_biological_process-Unnamed_1043
Genes (30): ABCB6 ALDOA AP2A1 AP2B1 API5 ARFGEF2 ATP6AP2 ATP6V0A1 CDK5RAP3 FLRT3 GLO1 GSTM2 HDGF HIP1 HPRT1 HSP90AA1 KRT8 MTA1 MYO1D NRP2 PDXP PICALM PRKCD PSME1 RPTOR SRC STS SUN1 TFAM UBAC2

Column: mmc3.xlsx-RPE_biological_process-Unnamed_1044
Genes (29): CAD CHERP CLPTM1 CLTA CRB2 EXOSC2 HDAC1 JAM3 KIRREL1 KRT18 MAOB MCCC1 MMP14 MVP MYH10 NCOR2 NME1 NUP160 PDK2 PGRMC1 PLXNA1 PPP2R1A PPP3CB PTPRK RTCB SEMA3B SHMT2 SPTBN2 SRP54

Column: mmc3.xlsx-RPE_biological_process-Unnamed_1045
Genes (30): ABCD1 ACADS ADAR ALG12 ALYREF CFL1 COL4A2 CPT1A ERO1A FNDC3A G6PD GBA2 KRT17 LASP1 NCBP3 NDUFB8 NME1 NXN PCNA PEF1 PHF5A POLR1C RAB10 SCAI SRCIN1 SRSF5 TFIP11 TGFB1I1 TRIOBP XRCC6

Column: mmc3.xlsx-RPE_biological_process-Unnamed_1046
Genes (29): ACOT9 ADD1 AKAP12 APRT CCT2 CLTB COX4I1 CRYAB DAG1 HSP90AA1 INPP5A LONP1 MYO1C NXN PLA2G15 RHBDD1 ROMO1 SARNP SET SIN3A SNRPA SNX25 SRC SUPT16H TAGLN3 TCIRG1 TFIP11 WDR33 YWHAZ

Column: mmc3.xlsx-RPE_biological_process-Unnamed_1047
Genes (28): AFDN AGRN ANXA3 ATP6AP2 BSCL2 CDIPT CRB2 DDX39B DLG3 DPYSL2 EIF4G2 EIF4H ELAVL1 FBN1 FKBP3 JUP KIF2A MVP NUDT21 P2RX4 PLXNB3 PRPF8 RAB38 RTN4 S100A6 SF3B1 SPCS3 YWHAB

Column: mmc3.xlsx-RPE_biological_process-Unnamed_1048
Genes (29): ANXA7 ASPH CHCHD2 CRK CTSH DHX15 GDPD5 HCFC1 HNRNPH3 HNRNPR MATR3 MDK MGLL NUP160 PC PEF1 PSMF1 PTGIS PTPRM PYGL RPL30 RPS8 S100A9 SERPINH1 SRSF7 SUDS3 TAPT1 TFRC XRCC5

Column: mmc3.xlsx-RPE_biological_process-Unnamed_1049
Genes (29): CAST CCAR1 CELF1 CUX1 DSP DYNLL1 EFEMP2 EIF5 EPHB2 FHL1 FIP1L1 MARK2 MDK MTDH PAFAH1B3 PEPD PPP2CB RPL27 SGCD SNX27 SRRM1 SRSF3 TMEM106B TOP1 TSPAN6 TUBA1A UBE2V2 UQCRQ VDAC1

Column: mmc3.xlsx-RPE_biological_process-Unnamed_1050
Genes (28): ACTN1 AP2A2 ATAD1 BANF1 CDK5RAP3 CTSV FHL2 GFRA2 HECW1 MACROH2A2 MARK2 MSN MTHFD1 MTOR NCBP1 NDUFA7 NME1 PAF1 PAFAH1B1 PCNA PDHA1 PRKAR2A PRPF6 SELENOW SERPINA3 SNRPC SRSF4 TIAL1

Column: mmc3.xlsx-RPE_biological_process-Unnamed_1051
Genes (28): AARS2 AGRN APEX1 CAV1 CHERP CISD1 CNTN1 CPSF6 CPT1A DNAJC3 EFEMP1 HNRNPL KRT16 LTBP1 MACF1 MTAP MYLK NIBAN2 NME1-NME2 PADI2 PTK2B RBM4 SARNP SART1 SRPRA UBR5 UFL1 YWHAZ

Column: mmc3.xlsx-RPE_biological_process-Unnamed_1052
Genes (29): ADNP ASPH ATP6V1G1 CAMK2D CEND1 CROCC DAG1 DDB1 GLO1 HDAC2 ITGA6 LIN7A MBOAT7 MYG1 MYO7A NRP2 NUP93 PABPN1 PEX11B PICALM PSMF1 PTPRA SF3A2 SMC3 SRR STIM1 TCIRG1 TM9SF4 ZNF207

Column: mmc3.xlsx-RPE_biological_process-Unnamed_1053
Genes (29): AP1G1 CAMK2D CAPN1 CARS1 CCAR2 CLIC1 CREB1 DCTN1 DDX39B DNM1L H1-5 HDAC1 HSPA2 KHSRP L2HGDH MYH10 PAK1IP1 PLXNB3 POLR2E PSME2 ROMO1 RPL7 SGTA SMPD4 SRI THOC2 TRAPPC1 UBA1 WNT2B

Column: mmc3.xlsx-RPE_biological_process-Unnamed_1054
Genes (29): ACSL4 ASH2L BSCL2 C3 CAMK2A CYP1B1 DDAH2 DDX23 DLG3 DSP FHL2 FOLR1 GSK3A GSS GSTO1 HSPA4 IGF1R ILK KRT8 MT-ND4 PIK3C2A PRKCD RBM17 SBF1 SCAI SPTBN2 SUDS3 TMED9 UGP2

Column: mmc3.xlsx-RPE_biological_process-Unnamed_1055
Genes (29): CAV1 CFL1 CST3 CTR9 DDX17 DUT ERGIC1 HNRNPK HNRNPR ITGA6 KRT2 LAMB1 MAB21L1 MFGE8 NUP153 PPP1R9B PPP3CB PTPN11 PYGB RAB11FIP1 RAP1GDS1 SFRP5 SLC25A12 SLK SRC SYMPK TMED10 TWF1 UBE2Z

Column: mmc3.xlsx-RPE_biological_process-Unnamed_1056
Genes (29): ATP6AP1 CAMK2D CLYBL CRB2 CRYAB CSRP2 CSTF1 CTNNBL1 EHD1 EPHB2 EPHB3 GSTP1 HNRNPLL ITIH5 KRT6A MAT2A MATR3 NAMPT NUMB OTUB1 PFKP PPL PTN SLC35B2 SNRPB2 TGFB1I1 TIMP3 TPRN UQCRC2

Column: mmc3.xlsx-RPE_biological_process-Unnamed_1057
Genes (29): ALKBH5 COXFA4L2 CREB1 CTSZ EIF4G2 GALNT1 HNRNPA1 LIMS1 MTOR NCAM1 NDUFA9 OSTF1 PDS5A PEF1 PLOD3 PPP1R10 PTP4A3 PTPRD QKI RALY RBM14 RBM15 RHOBTB3 RING1 RPL7 SIN3A SMU1 SRP54 STRAP

Column: mmc3.xlsx-RPE_biological_process-Unnamed_1058
Genes (29): ABCC1 AEBP1 AHCY ANXA1 ASH2L BCKDK CNP CTBP2 DCAF1 DNM1L EMILIN1 ERMP1 FLNA GLDC HYOU1 INSR ITGA7 KRT19 LAMB2 MACF1 NCBP1 NPC1 PAFAH1B1 PRDX6 RHOF RNH1 SRSF3 SYNGR1 UBA2

Column: mmc3.xlsx-RPE_biological_process-Unnamed_1059
Genes (29): BSG CSPG4 DCLK2 DCTN1 DEK EIF4A3 GANAB IDH1 IDH3G IL33 JUP MVP NMNAT1 NSDHL PADI2 PARP1 PGAM5 POLR2A PTPN11 PTPRA SBDS SEH1L SLC27A2 SLC4A4 SPINT1 SRSF4 SRSF5 SUPT4H1 TWF1

Column: mmc3.xlsx-RPE_biological_process-Unnamed_1060
Genes (29): ACAD9 BNC2 CDK5RAP3 CLSTN1 DDAH2 DDX3X DLG3 ERO1A FN3KRP GBP1 GYG1 HNRNPC IDUA ILF2 MFRP NIT2 NUP43 NUP58 PARVA PLAA PNPO PTN SMARCA4 SRP14 SRRT STRA6 STS TGFB2 TWF2

Column: mmc3.xlsx-RPE_biological_process-Unnamed_1061
Genes (29): ABR ACTN1 AKAP8L ASH2L ATP2B1 CAST CBX8 CPD CPPED1 CTR9 GNL3 GOT1 HNRNPK HNRNPR HSP90AA1 IGF1R NUMB PALM PGRMC1 PIN1 PLD1 PRODH PTPRD RSU1 SIRPA SLC30A1 USP39 VEZF1 ZCCHC8

Column: mmc3.xlsx-RPE_biological_process-Unnamed_1062
Genes (29): ABCD1 ARPP19 CCDC47 CLYBL CTNNBL1 DCAF1 EPHB2 FKBP1A FKBP9 FLRT3 HECW1 HSPA2 IK IL33 LMOD1 PARP4 PRKDC PSMA7 PTGES3 PTK2B PTPN11 PTPRM RLBP1 SERPINB4 SPINT1 TMEM43 TTC7B TXNL4A YWHAH

Column: mmc3.xlsx-RPE_biological_process-Unnamed_1063
Genes (29): C4A CAND1 CASP14 COLEC12 CSRP1 DDX5 GNAS HIP1 HNRNPA1 IQGAP1 KRT77 MAOB NFIX NR2C2 PDS5B PFKL PLA2G15 PMPCB PPP1R10 PRKCD PRKCSH PSME1 PSPC1 PTPRM QKI RAC3 RBM47 RING1 YWHAZ

Column: mmc3.xlsx-RPE_biological_process-Unnamed_1064
Genes (29): ABCA2 ADNP ANXA1 ATP6AP2 BCKDHA CDC73 CDIPT DUSP3 EPB41L3 FECH FIP1L1 GDI1 HNRNPDL HSPG2 LSS NFIC NOS1AP PAK2 PIAS1 PLPP3 PPP3CB SEC22B SHANK2 STX8 SUDS3 SUMF2 SUN1 UQCRC2 YWHAQ

Column: mmc3.xlsx-RPE_biological_process-Unnamed_1065
Genes (29): ACTL6A ALDOA ALDOC CD47 CRAT CTNNB1 CTSH DAD1 DDX39B DHCR24 DPYSL3 EXOSC10 FKBP4 IGF2BP2 MBP MYH14 NCBP1 NCCRP1 NCOR2 NME1 NPC1 NUP153 PCNA PRKCB RPL26 SAE1 SEMA4B SPON2 UTRN

Column: mmc3.xlsx-RPE_biological_process-Unnamed_1066
Genes (30): AGRN AKAP12 ARHGDIA BRD3 CD9 CDC5L CLU DHX9 EML2 FARP1 H1-0 HLA-A KHSRP LMAN1 MANBA MRTO4 MVP NMNAT1 NUP43 OTUB1 PARP1 POLDIP3 PPP2CB PPT1 PRELP PSMB6 RALA RHBDD1 ZCCHC3 ZFYVE16

Column: mmc3.xlsx-RPE_biological_process-Unnamed_1067
Genes (30): ABCA2 ALCAM ARID1B CACYBP CTSV DDT EIF4A3 ERO1A GPS1 GSPT1 HSP90AB1 ITGA3 KIF2A KRT18 PADI2 PAF1 PRDM16 PRNP PRPF3 RPS16 RPS8 SARNP SEMA3B SF1 SHANK2 SMARCA4 SNRPD2 STIM1 TGFB2 WFS1

Column: mmc3.xlsx-RPE_biological_process-Unnamed_1068
Genes (30): ARFGEF2 ASPH CAMK2A CBX8 CTNNB1 CTSC DDR2 ELAVL1 EXOSC6 FBLN5 HNRNPK HNRNPL ILK KRT1 MTHFD1L NENF PDK1 PKP4 PPM1G PPP5C RNF170 SEC62 SERPINB6 SF3B4 SUPT5H TCOF1 TLN1 TOP2B YWHAG YWHAZ

Column: mmc3.xlsx-RPE_biological_process-Unnamed_1069
Genes (30): ACP1 AFDN AHNAK ARID1B ASS1 CCN2 CERS1 CPSF7 CST3 DDX17 DDX39B HEBP1 HMGA1 MAB21L1 NTM NUCKS1 NUP62 NUP98 PFKL PPA2 PPP1R10 PRPF19 RAB18 RPL18 RTN4 SAR1B SF3A2 STT3A TBCA UBE2M

Column: mmc3.xlsx-RPE_biological_process-Unnamed_1070
Genes (29): B4GALT7 BCAM CYP1B1 DVL3 EWSR1 FARP1 FBLN5 GULP1 ITIH5 KRT6A LMOD1 MAOB MOG NFIC NME1-NME2 NUP37 PDHX PFKM PPME1 PRELP PSMF1 RAB33B RPS8 SGTA SPTAN1 TRIM28 UBXN4 UFC1 XRCC5

Column: mmc3.xlsx-RPE_biological_process-Unnamed_1071
Genes (29): AASS ACTL6A ANXA1 ATP6AP2 CDC73 CNPY3 DCN DYNLL1 EMILIN1 F11R GSK3A GSTP1 HNRNPF MYO7A PAFAH1B1 PPIH PPP1R9B PSMB6 PSPC1 RAB5A RBM39 RPL21 SART3 SGCD SNRNP70 TMEM106B TPM4 TWF1 UBE2N

Column: mmc3.xlsx-RPE_biological_process-Unnamed_1072
Genes (29): ALDH1L1 ALDH3A2 ANXA2 BAIAP2 CELSR2 CTNNB1 CTNND2 DNAJC3 EHD1 EXOSC10 EXOSC6 FUS G6PD IGSF8 LAMB1 LCMT1 LTA4H MOSPD2 NME1-NME2 NUP160 PAFAH1B1 PLAA RBM15B SSB TPR TUBB UBE2L3 VAMP3 YWHAB

Column: mmc3.xlsx-RPE_biological_process-Unnamed_1073
Genes (27): ADPRS ALKBH5 ANXA2 CAV1 CCNA2 CYP1B1 FOLR1 H1-0 LIG3 MAGI2 MAVS NAMPT NIBAN1 NUP107 NUP88 PSIP1 PTGFRN PTK2B RAMAC RFC2 RPL31 S100A11 SGCE SNRPA1 TAGLN2 USP9X XRN2

Column: mmc3.xlsx-RPE_biological_process-Unnamed_1074
Genes (29): ACSL4 ACTA2 BIN1 C1orf35 CRKL GPX4 GTF2I KRR1 LAMA2 LGALS3 NCAM1 NFIX NMNAT1 P3H3 PCNA PCYOX1 PCYOX1L PICALM PKP2 PLOD3 PTMA PTPRD PTPRK RBM12B RPTOR SLC35B2 STXBP1 TM9SF4 UTRN

Column: mmc3.xlsx-RPE_biological_process-Unnamed_1075
Genes (29): ACTA2 AEBP1 AGRN CPSF7 CREB1 DHX9 GAPDH GGCT GLUL IL33 IQSEC1 KHSRP MAGI2 MBP NES NUP210 PC PGK1 PLXNA1 PPP1R9B PTPRM RHOB RPL6 RPL7 SEH1L SF1 SNRNP200 THRAP3 TMEM38A

Column: mmc3.xlsx-RPE_biological_process-Unnamed_1076
Genes (29): AIFM2 ATP6V1C2 CACYBP CAMK2A CRKL DDX3X EFR3A EGFR G6PD GYG1 HNRNPA2B1 ILF3 KHSRP MMP14 MYBBP1A NAXE NDRG1 NIT2 OXCT1 PDLIM5 PLXND1 PRNP RPL21 RPL26 SLC25A12 SRC SUPT4H1 TCOF1 USP5

Column: mmc3.xlsx-RPE_biological_process-Unnamed_1077
Genes (29): AHNAK ANXA2 ANXA6 ASPH ATP1B1 ATP8A1 CDK11B CLTC CMAS CPNE1 CST3 DDT EFEMP1 FN1 HHATL HYDIN ITGB4 KRT17 NONO OC90 OSTF1 PBXIP1 PNPO PPP1R9A RALB SCRN1 SIRPA SRRT SRSF3

Column: mmc3.xlsx-RPE_biological_process-Unnamed_1078
Genes (29): ADAR AP1M1 ATP6AP2 CLTB CPD CRKL CST3 DDR2 DHRS3 ERLIN2 FKBP1A FN1 FOLR1 GLG1 GSTP1 HYOU1 IPO7 PIP4K2C PPP1R9A PRKCD PTPN11 RCC1 RPA1 RPL27 SRSF9 TBL1XR1 TCP1 UBXN4 YWHAQ

Column: mmc3.xlsx-RPE_biological_process-Unnamed_1079
Genes (28): ALKBH5 CCDC47 CCN2 DHRS3 DHX30 DLD DPYSL2 FASTKD5 GAP43 GLS GLUD1 IDH1 KDM1A LNPK MTREX NUP160 PLP1 PPME1 PPP3CB PRKCSH PTN RAB14 RFC1 RIDA S100A6 TBL1XR1 THRAP3 WARS1

Column: mmc3.xlsx-RPE_biological_process-Unnamed_1080
Genes (28): ABCC1 ATP6V1G1 CNP DDX5 DHCR7 EMILIN1 EPN1 GPX1 GSTP1 HARS2 HCFC1 HNRNPA2B1 HSD17B12 LIG3 LSM4 PCSK6 PFDN2 RAB5A S100A7 SNX12 SYT17 TGFB1I1 TP53BP1 TUBB4B TUBB6 UBAC2 UNC13D VPS4A

Column: mmc3.xlsx-RPE_biological_process-Unnamed_1081
Genes (28): AP2B1 ATP2B1 BNC2 COL18A1 DAAM2 DCLK1 DUSP3 EFEMP2 F11R FN1 FSCN1 GPX1 HNRNPA1 LNPEP NCOR2 PCNA PSMD5 RABL3 RFC5 ROMO1 S100A9 SEH1L SHMT1 SIN3A SSRP1 SUPT5H TAGLN3 TNFRSF14

Column: mmc3.xlsx-RPE_biological_process-Unnamed_1082
Genes (27): AASDHPPT AGRN ALDOC ATP6V1A BANF1 BCKDK CSNK1G2 DDX3X DHCR7 DLG3 EMG1 FDPS FLG GPAA1 HDGF JUP LCMT1 NR2C2 NUP155 PALM PLXNB2 PSME1 SERPINB9 SLC4A4 SUPT6H TFIP11 VCL

Column: mmc3.xlsx-RPE_biological_process-Unnamed_1083
Genes (28): AKAP12 ALDOA CCNA2 CLIC4 FHL1 GDI1 HNRNPH1 HTRA1 IFITM3 MANBA MAP2K4 MTA2 NES NUP62 PACSIN1 PI4KA PKP4 PRDX6 PRMT5 PRNP PSIP1 RBM26 RBP1 SART1 SIRPA TBCD TMED1 WARS1

Column: mmc3.xlsx-RPE_biological_process-Unnamed_1084
Genes (29): ACTN1 ADAR ASPH DDX3X DLAT ELAVL1 EPHB2 ERLIN1 FKBP1A GTF3C1 IL33 IQGAP2 KRAS KTN1 MIF NUP43 NUP93 PACSIN1 PPT1 PTBP1 RHBDD1 SARS2 SEC63 SEMA3B SF3B6 SORBS2 STMN1 UGDH WFS1

Column: mmc3.xlsx-RPE_biological_process-Unnamed_1085
Genes (28): ACAD8 AFDN CCAR2 COLEC12 CTSC DNAJC3 EFEMP1 ERG28 GGCT HNRNPH1 IPO7 MAN2B1 MAPK1 MBD3 MDK MOGS MYBBP1A NCBP1 PDLIM7 QPRT RTN4IP1 S100A13 SCRIB SEMA3B SIRPA SNRPD2 SRCIN1 TUBB3

Column: mmc3.xlsx-RPE_biological_process-Unnamed_1086
Genes (28): CHD4 DDX23 EGFR FARSA FASTKD5 FKBP1A HSPA2 IGFBP5 INPP5K MARK2 NAT10 NUP58 PADI2 PDXP PLD1 PLS3 POLR2E PRPF19 PTBP1 QDPR RCOR3 S100A6 SERPINB6 SULT1A1 SUN1 TIAL1 TSPAN14 XRCC5

Column: mmc3.xlsx-RPE_biological_process-Unnamed_1087
Genes (29): ANK2 ARID1A CLIC1 COG6 EIF2B1 EMILIN1 EPPK1 ERO1A FARSB FERMT2 FHL2 FKBP4 GGCX GOLGA4 IGF2R INPP5K KDM1A KRT2 KRT80 MYH9 NCOR2 NONO P3H3 PDHX RDH5 RFC4 S100A7 UFL1 YWHAQ

Column: mmc3.xlsx-RPE_biological_process-Unnamed_1088
Genes (29): AKAP12 ATP6V1B2 BNC2 CACNA2D1 CAMK2B CAVIN1 CSRP2 DDAH2 EPB41L3 FUCA2 HSPB8 JAM2 LAMC1 NME1-NME2 PHGDH PITPNB POLDIP3 PPP1R9B PPP3CB RBM4 RFC1 S100A9 SART3 SERPINA1 SFPQ SLC2A1 SPR SRCIN1 ST13

Column: mmc3.xlsx-RPE_biological_process-Unnamed_1089
Genes (28): ANXA11 CAMSAP3 CERS1 CHADL CLTC COL4A1 CYP27A1 ERLIN2 GFPT1 GOLGA2 HECW1 IGF2R ITGA6 KIF2A LLGL1 LTA4H NRF1 PARP4 PPM1B QPCTL RBM14 S100A10 SERPINB9 SFPQ TTC7A UBAC2 WNT2B YIF1B

Column: mmc3.xlsx-RPE_biological_process-Unnamed_1090
Genes (28): ABCA2 ABHD16A ATP5PB CAB39 CREB1 CRMP1 CTBP2 EIF2B1 ELAVL1 FXR1 GFPT1 HLA-B HLA-C HTRA1 NCOR2 NIPBL NUP107 PHF5A PICALM PLIN2 PPP5C PSIP1 SCRIB SH3GLB1 TGFB1I1 TP53BP1 TRA2B WDR77

Column: mmc3.xlsx-RPE_biological_process-Unnamed_1091
Genes (27): AKR7A2 ANK2 B4GALT7 COX5B CSPG4 CTNNB1 DBNL HNRNPK IGF2BP2 IL33 KRR1 NCAM1 PLOD2 PLXNA1 PRG4 RAD23B RBM15 RBM17 SAR1B SIN3A SSRP1 SUPT16H TACC1 TIAL1 TRA2B TRIOBP YWHAZ

Column: mmc3.xlsx-RPE_biological_process-Unnamed_1092
Genes (28): ACAD9 AP1G1 ATIC ATP6V1D BEST1 DBNL DCN DYNLRB1 ERO1A FBLN5 FLNA GAPDH GMFB GNL1 GULP1 HLA-A HNRNPU MRPS9 MYBBP1A MYL9 NDUFV1 POLR2A PPP2R5D PSME1 SLC25A12 TFIP11 TMCC2 UFL1

Column: mmc3.xlsx-RPE_biological_process-Unnamed_1093
Genes (28): ACTR1A ANP32A CAMK2B DKC1 EIF5 ELAVL1 EXOSC8 G6PD GFPT1 GMFB HMGA1 HNRNPAB IDH1 IGF2BP3 MOG MYO7A NUP58 PDCD4 PTK7 RANBP2 RCN1 RPS8 SLC35F6 SMC1A SRRT TTR USP39 USP5

Column: mmc3.xlsx-RPE_biological_process-Unnamed_1094
Genes (28): ANXA1 APEX1 CMAS COL11A1 FASTKD4 FXR1 GPM6A HECW1 HNRNPLL ILK LPCAT1 LSAMP MDK NAPRT PLEC PPP2R5D PRKDC PTGES3 RFC2 RHBDD1 RPL21 SLC35B2 SSB STBD1 WNT2B WTAP YWHAQ ZC3HC1

Column: mmc3.xlsx-RPE_biological_process-Unnamed_1095
Genes (28): ALG9 ANXA2 AP1B1 CCT5 CNN3 DDAH1 GDA GSTO1 ITIH5 JUP LTBP1 PABPN1 PARK7 PDS5B RANBP1 RFC1 RPL31 SLC2A3 SLC4A2 SMARCE1 SRM SRSF1 SRSF9 STRAP WDR5 WTAP XRCC5 YWHAZ

Column: mmc3.xlsx-RPE_biological_process-Unnamed_1096
Genes (28): ADNP ANK3 DCAF1 EDC4 GFM1 GPR180 GPS1 IRF2BPL MAGI2 MTREX NSDHL PAFAH1B1 PAK2 PARP4 PCSK6 PCYOX1 PRPF31 PSME2 PYGM RAD23B RPL6 SLK SSB SYNPO THY1 UGGT1 WDR5 ZMYND8

Column: mmc3.xlsx-RPE_biological_process-Unnamed_1097
Genes (28): ACTN1 AP2A1 AP2B1 ATP6AP1 CRAT CREB1 DAB2IP DDX39B DSC2 EDC4 FHL2 FLNB GOT1 HARS2 MPST NDUFB4 POR RFC4 RSU1 SLC4A4 SYNE2 TAP1 TARDBP TMED4 TP53BP1 TPD52L2 UCHL1 ZYX

Column: mmc3.xlsx-RPE_biological_process-Unnamed_1098
Genes (28): ABHD14B AGAP3 AP2A1 APP CLU CRKL CTSZ DYNLL1 FLRT3 GMFB GNAS GPI HSD17B4 HSPA2 IGF2BP2 KIRREL1 LNPEP MYH11 MYO1D NDUFC2 NR2C2 PLOD1 RBM15 RDH10 RPL31 SLC25A12 SMARCA4 SULF1

Column: mmc3.xlsx-RPE_biological_process-Unnamed_1099
Genes (28): ANXA6 APRT CPSF1 FBN2 FLNA GNL3 HNRNPA3 MAN2B2 NAE1 NUP155 OXCT1 PGM5 PLAA PLBD1 PPP2R1A PRKCD PRPF3 PSME1 RBM4 SCRN1 SMARCA1 THBS1 TMED7 TPM1 TXNL1 VPS26B XRCC6 ZMYND8

Column: mmc3.xlsx-RPE_biological_process-Unnamed_1100
Genes (27): ABCD1 ADAM10 AP1M1 CAT COL12A1 DHCR24 EPN1 EXOSC4 GOT1 HAGH HNRNPA2B1 HNRNPAB HSD17B2 IK ITGA6 LIG3 LONP2 NUP214 PALLD PDK1 PPP3CB QDPR RBP1 SRSF10 TMEM106B TSN XRCC6

Column: mmc3.xlsx-RPE_biological_process-Unnamed_1101
Genes (27): AKR1B1 ATP6V1H BAG2 C4A CREB1 CRIP2 DCTN2 EXOSC8 FBN1 FN1 GSTM2 HSP90AB1 IDH1 ILK ITGB4 NUP214 NUTF2 PCNA PTK2B RTCA SERPINA3 SF3B6 TFAM TGFB1I1 TJP1 TLN1 WTAP

Column: mmc3.xlsx-RPE_biological_process-Unnamed_1102
Genes (26): AGPAT2 AGRN CLTA CTSH DDX17 ERLIN1 FUBP1 GPAA1 GTF3C2 HSPB8 MBP MOGS MYO1C NFIC NME1-NME2 NUP205 NUP98 PDK2 PPIG PPP1CA RHBDD1 SIN3A SLC25A12 UQCRC1 WDR1 WDR5

Column: mmc3.xlsx-RPE_biological_process-Unnamed_1103
Genes (26): ACADS ACTL6A ADK AFDN ALYREF ATP2B1 CAMK2A CHCHD2 COL5A1 DLD DVL3 ELN KDM3B NDUFS7 NIPBL NRF1 P2RX4 PAFAH1B1 PDCD6IP PPP2CB PRNP PSMA7 PTPRF RPL30 SYT17 WBP11

Column: mmc3.xlsx-RPE_biological_process-Unnamed_1104
Genes (27): AGK AHNAK2 AP2A1 ASPH CAMK2B CST3 DDX41 GFRA2 GJA1 GNAS GTF3C5 IGFBP5 LYZ MPST PAF1 PICALM POLDIP3 PSMD5 SCAF4 SLC4A4 SMCHD1 SNRPA STRAP STXBP2 TFRC UBE2N XRCC5

Column: mmc3.xlsx-RPE_biological_process-Unnamed_1105
Genes (27): ASS1 BAIAP2 CUL1 DCAF1 ERMN G6PD GDI1 GGCX GPS1 GSPT1 HNRNPL IPO7 KIRREL1 LIPG MACROH2A1 MYLK NANS PLCD1 PLOD2 PPME1 RAB38 SERPINA1 SLC17A5 SMARCA1 TFRC YWHAZ ZDHHC5

Column: mmc3.xlsx-RPE_biological_process-Unnamed_1106
Genes (27): ADNP CUX1 EXOSC6 GATAD2A GDI1 GOLGA2 HDAC2 HNRNPU KPNB1 MTAP MYOF NDUFB7 NDUFV2 PDLIM7 PEBP1 PLAA PLPP3 PPT1 PRPS1 PRPS2 PTGIS RFC4 SF3A2 SNX25 SPR TAGLN3 USP9X

Column: mmc3.xlsx-RPE_biological_process-Unnamed_1107
Genes (26): ADD3 BGN BIN1 CAPN1 CD151 CDC5L DDX39B ERBIN GDI2 GSTP1 HMGA1 HNRNPA3 JUP MAN2B1 MSN NRP2 NUP133 PEPD RANBP2 SCRN2 SEMA4B SGTA SLC2A1 SPTAN1 TECR XRCC6

Column: mmc3.xlsx-RPE_biological_process-Unnamed_1108
Genes (27): ACTN1 AMFR ANXA7 CAMSAP3 CDC37 COL4A2 EWSR1 GATAD2A HLA-A HSP90AB1 HVCN1 LCMT1 LPCAT1 PPT1 PTK2B PTPRA PTPRF RPL30 SERPINA3 SETD3 SNAP29 SNRNP200 SNRPC TAGLN TSPAN14 UBE2K WDR77

Column: mmc3.xlsx-RPE_biological_process-Unnamed_1109
Genes (27): AARS2 AGPAT2 AP2A2 BSCL2 COG6 CTBP1 DDAH1 DPP3 EFEMP1 GOLGA4 GSK3A HNRNPF MACROH2A2 MBP MFN2 MIF NME1-NME2 P2RX4 PLXND1 PSMA6 RABGGTA SERPINB9 SMARCA4 SPTBN2 TMEM106B UBE2V2 VAPB

Column: mmc3.xlsx-RPE_biological_process-Unnamed_1110
Genes (27): ABCC1 AKR7A2 CACNA2D1 CAMK2A CFL1 CPNE1 DBNL EIF3B EPS15 GFRA2 IK ILK LAMB1 LONP1 MAN2A1 MBOAT7 NRF1 PAWR PFKP PIP POLDIP3 SF3A1 STXBP1 TFRC THY1 UBE2L3 ZNF207

Column: mmc3.xlsx-RPE_biological_process-Unnamed_1111
Genes (27): ANP32A ANXA11 ARFGEF2 ATIC C4A CRYAB CST3 DDX17 EIF3B HSPA2 IGF2R MAP4 MAVS NIBAN2 NOG PAICS PDXK PTPRD SNRPD3 TCP1 TFPI2 THOC1 THOC2 TSPAN8 UBE2Z UBR5 UCHL1

Column: mmc3.xlsx-RPE_biological_process-Unnamed_1112
Genes (27): ACTA2 C3 CUX1 CXADR GLDC GLS GSTP1 H1-10 HDAC2 HLA-B MAPK1 MATR3 NAMPT PAFAH1B1 PGK1 PICALM PRKCD RPL37A SCRIB SEH1L SERPINH1 SURF4 TOP2B TTR UBE2Z USP14 VMA12

Column: mmc3.xlsx-RPE_biological_process-Unnamed_1113
Genes (27): AARS1 APP AZGP1 CAVIN1 CPZ CRYAB DAAM2 DDX3X EXOSC2 G6PD GLO1 H1-5 IL33 MSN NFIC PAFAH1B2 PARK7 PLAA PPP3CB PRG4 RPL6 SLC25A1 STBD1 SYMPK TOP1 TUBB6 WASL

Column: mmc3.xlsx-RPE_biological_process-Unnamed_1114
Genes (26): AEBP1 AKAP8L ANK2 AP2M1 ATP2B2 BEST1 CELF1 EIF4G2 FKBP1A GSPT1 HDAC1 ILF3 MTOR MYBBP1A NDUFA12 NDUFB3 PDXP POLR1C RAB6B SHMT1 SLC4A2 SNRPB2 TAGLN3 TGFB1I1 TOP1 VAC14

Column: mmc3.xlsx-RPE_biological_process-Unnamed_1115
Genes (26): ASS1 BAX CA2 CD151 CDK5RAP3 DYNLRB1 EXOSC6 GDA HHATL HMGA1 JUP KDM1A MTOR MYLK NDUFB1 PDGFRB PLGRKT RALY RTCB SIN3A SMC3 SRC SRSF10 SUPT6H TPD52L1 YWHAQ

Column: mmc3.xlsx-RPE_biological_process-Unnamed_1116
Genes (27): ACYP1 CHERP CRB2 HACD3 HLA-B HSD17B4 ILF2 JAM2 LONP2 MAGT1 MVP MYH9 NAPRT NRP2 PC PPP1R9A PRMT5 PTK2B PUF60 RAVER1 RFC1 SFPQ SUPT4H1 TMED9 TRIOBP UROD YWHAB

Column: mmc3.xlsx-RPE_biological_process-Unnamed_1117
Genes (27): ACTN1 AKR1B1 ALYREF ATP13A1 CHCHD2 CTR9 FNDC3A HMGA1 IRF2BPL LOXL1 MYH10 NCAM2 NCSTN NFIX P4HA2 PARP4 PEF1 PHF5A RANBP1 RFLNB SERPINH1 SMC3 TAX1BP3 TBL1XR1 TSPAN6 UBA2 UGDH

Column: mmc3.xlsx-RPE_biological_process-Unnamed_1118
Genes (27): CAST CELF1 COL4A2 DAG1 EFEMP1 EPHB3 ERGIC3 FAF2 GNAQ GPX1 HAAO HK1 ILF2 KDSR MACROH2A2 MAVS MBP PFN1 QKI ROMO1 SBDS SORCS2 SUN1 SUPT16H TARDBP TP53BP1 TUBB3

Column: mmc3.xlsx-RPE_biological_process-Unnamed_1119
Genes (26): ALDH1A3 AP1B1 CAPN2 CCDC47 CCT8 CDK5RAP3 CTR9 DLG3 FARSA FKBP3 IDUA MARK2 MATR3 MTX3 NCOR2 NOS1AP PLXNB3 RBM25 RDH10 RFC5 RPL6 SOD3 STXBP1 TM9SF4 YWHAZ ZNF207

Column: mmc3.xlsx-RPE_biological_process-Unnamed_1120
Genes (27): ADNP APPL1 ARID1A BLVRA CAND1 CD47 CLIC4 CTNNBL1 DDX5 FSCN1 HSPA2 ILF3 KHSRP NIBAN2 NUP35 PIN1 PLBD1 PLXNB2 PYGL SCPEP1 SRP19 SUDS3 SYNE2 SYNGR1 TMED4 TOP1 TRIOBP

Column: mmc3.xlsx-RPE_biological_process-Unnamed_1121
Genes (27): AP2A1 CAT CD9 DAG1 DDT DDX39B DUSP3 EIF5 ELOB GPI HMGCL IWS1 MAP2K4 MRAS MTA1 MTOR NDRG1 NUCB1 PAFAH1B3 PARP1 PGK1 PITPNB PRKCD QKI SNX25 TFIP11 YWHAH

Column: mmc3.xlsx-RPE_biological_process-Unnamed_1122
Genes (27): CAMK2A CTSV EPHB2 ERBIN ERLIN1 GALNT2 GNPDA2 GSTM2 HDAC1 HHATL HTATSF1 ILK KIF2A KPNB1 LLGL1 LTBP1 MACF1 MLYCD MTHFD1 PMPCB PPP3CB PSME1 SHMT2 TGFB2 TMED7 WFS1 XRCC6

Column: mmc3.xlsx-RPE_biological_process-Unnamed_1123
Genes (27): APEX1 BSG CELF2 CLTA CRMP1 CST3 CTSC DDX17 ELMO2 EPN1 FECH LSM14A MAGT1 MBD3 NENF NUP214 PARP1 PIAS1 POGLUT1 PPP1R9A RING1 SLC27A6 SMPD4 SPCS3 SRC TAPT1 TGFB1I1

Column: mmc3.xlsx-RPE_biological_process-Unnamed_1124
Genes (27): ACADS AMFR ATP6V1H CNTN1 CRB2 DAD1 DCTN2 GSTP1 HSPG2 IARS2 ITIH5 MDK NEXN NUCKS1 PABPN1 PRPF19 RAB2A RCOR3 RNMT RNPEP RPL31 SIN3A SMC3 SUDS3 TACC1 TBL1XR1 WDR1

Column: mmc3.xlsx-RPE_biological_process-Unnamed_1125
Genes (27): CDC73 DAAM2 DCTN1 EPN1 ERLIN1 IGFBP7 INPP5K KRT18 LIN7A LMAN1 MAP2K2 MARK2 MVP MYO1C NDUFV1 NUP153 PADI2 PARVA PEF1 PIP PSME2 RBM4 RPL30 SMU1 SNRPA TGFB2 TMEM109

Column: mmc3.xlsx-RPE_biological_process-Unnamed_1126
Genes (26): CALD1 CHCHD2 CYRIB DNM1L GPX1 GSS HSP90AA1 LTBP1 MAPK3 MFAP2 NUCKS1 OTUB1 PAFAH1B1 PCYOX1 PDCD6IP PDXK PTPRF RAB38 RHBDD1 ROMO1 RPS16 SERPINA1 SMC1A STT3B TPR YBX3

Column: mmc3.xlsx-RPE_biological_process-Unnamed_1127
Genes (27): ABCA7 ABI2 AFDN CAST COL4A1 CREB1 CSTB DEK DLG3 GOLGA2 KRT1 KRT8 LIMS1 MT-ND4 MYO7A NIBAN1 P2RX4 PCMT1 PLCD1 PLEC PLXNB2 PTGIS PYGB SART3 SEH1L SF3B1 STXBP2

Column: mmc3.xlsx-RPE_biological_process-Unnamed_1128
Genes (27): ADH5 ATOX1 CBX3 CDC73 CSTF1 CTR9 DDX18 DDX3X DHX9 EIF2B1 HECW1 HNRNPR KIAA1217 LSM14A MAP2K4 NUP107 PEPD PLAA SERPINA1 SMARCE1 SMPD4 TARS1 TFRC TWF1 UBE2M VMA12 XRCC5

Column: mmc3.xlsx-RPE_biological_process-Unnamed_1129
Genes (27): AKAP8L AZGP1 BDH2 CACYBP CNTN1 CTNNBL1 CTSZ EPHB2 FHL2 GAPDH GOLGA2 GPS1 HEPH HIP1 HSD17B14 LAMB2 MAP4 MOG NUMB PRPF31 SIRPA SNRPC STMN1 TPR TRA2B TRIM28 YWHAZ

Column: mmc3.xlsx-RPE_biological_process-Unnamed_1130
Genes (27): AARS2 ADNP AHCY ANXA1 AP2M1 APEH ATP1B1 CAPN1 CUX1 DBNL DHX9 ERLIN1 FKBP1A GRWD1 ITGA6 NCBP1 NUP37 PTK2B QKI RFC4 SLC25A12 SLC2A1 SRP54 TYR USP5 ZFYVE16 ZYX

Column: mmc3.xlsx-RPE_biological_process-Unnamed_1131
Genes (27): ANP32A APMAP BAX BRD4 CAMSAP3 DDR2 DDX39B DNM1L EPB41L1 ITGA7 KDM1A KRT19 MAD2L1 MBD3 MBOAT7 MSN MYO1D NFIX PADI2 PDK1 RAB35 RBM39 SCRN1 SPTBN2 TIPRL TPRN XRN2

Column: mmc3.xlsx-RPE_biological_process-Unnamed_1132
Genes (27): ABCE1 ATP2B2 CCN2 CKAP5 COLEC12 CREB1 DDR2 FUS HACL2 HLA-A IDH1 MBP MFAP2 NME1-NME2 PARP1 PPP2R1A PPP2R5D RCOR3 RTN4 SF1 SRSF5 SRSF9 THOC2 TWF1 TXNL1 VAPB WDR24

Column: mmc3.xlsx-RPE_biological_process-Unnamed_1133
Genes (27): AGL C3 CAP2 CCN2 COL12A1 CROCC DBNL DCAF1 DCPS GDPD5 HNRNPC IDH3G INPP5K JAM2 KHSRP LAMB2 PAFAH1B2 PARK7 PLXNA1 RAB5B RPS8 SNRPA1 STRA6 TCERG1 TCOF1 TGFB2 UFC1

Column: mmc3.xlsx-RPE_biological_process-Unnamed_1134
Genes (27): ANP32A AP1G1 CASP14 CDC50A CLIC1 DDT F11R FBLN2 FBN1 GFM1 IDH1 ILK LGALS3 MTDH NCSTN NPM1 NRP2 NXF1 PTPRK RRBP1 SERPINA1 SIAE SLC30A1 SRSF5 STS SYMPK VEZF1

Column: mmc3.xlsx-RPE_biological_process-Unnamed_1135
Genes (27): ADAR CAMK2A CDC42EP4 CYB5R2 DDAH2 DDX17 FLRT3 G6PD GOLGA2 HAAO HDGF LMOD1 LNPEP MFRP MYH10 NUP210 PGRMC1 POR PPP1CA PPT1 PTPRM RBM15B RPL37A SNRPB2 SPCS2 TRA2A TRIOBP

Column: mmc3.xlsx-RPE_biological_process-Unnamed_1136
Genes (27): ABCD1 ABHD14B AKAP12 ARPP19 ATP2B1 BSCL2 CAMSAP3 CAPN2 CSRP1 CST3 EFR3A EPB41L2 FABP5 FOLR1 GLRX3 HNRNPK ITIH5 KDM3B MAN2B1 MAOB NSFL1C NUP155 PRKCSH PTPRK RALY SNRNP40 ZC3H11A

Column: mmc3.xlsx-RPE_biological_process-Unnamed_1137
Genes (27): CDC73 CHERP CLYBL DCAF1 ELAVL1 FRZB GAP43 GBA2 GTF3C3 MAPRE3 MTOR NUP88 OC90 PARK7 PBXIP1 PLA2G15 PPME1 RAD21 S100A13 SHANK2 SMCHD1 SMU1 TSPAN14 TUBB UROD VAPB ZMYND8

Column: mmc3.xlsx-RPE_biological_process-Unnamed_1138
Genes (28): APRT C4A CASP14 CAV1 CUL1 FKBP4 GPC1 GSTP1 GTF2I HPRT1 HSDL1 JUP MACF1 MYH14 NUP35 PAFAH1B1 PCDH7 PMVK PPP1R10 PPP2R5D REEP6 RPA1 S100A9 SLC4A2 SRSF10 TAPT1 UBA2 UTRN

Column: mmc3.xlsx-RPE_biological_process-Unnamed_1139
Genes (28): ACSL4 ACTL6A ADAR ATP6AP2 CAND1 CDIPT CPSF2 DEK DHX9 EFEMP1 EMG1 FLG FUCA2 GDI1 IGFBP5 IGFBP7 LCMT1 MAGT1 MOG NDUFV2 RIDA RPL37A SAR1B SBDS SRSF10 TFAM VEZF1 YWHAE

Column: mmc3.xlsx-RPE_biological_process-Unnamed_1140
Genes (28): ALKBH5 ANXA1 BGN C2CD5 CACYBP CKB CTSH CUL3 FARP1 GATAD2B GSPT1 HSD17B4 HSPA2 IDUA IPO9 LHPP MDK NSFL1C NUP160 PDK2 PLAA PPP1R7 RALA RAP1GDS1 SEC22B SEMA4B STT3B VPS4A
